Gene lists read by software from the paper's tables and supplementary files (Rummagene). Names were converted to human gene symbols, whatever the organism studied; row order is not kept.

Genes (12): GAD1 GRIN2A ACHE ENO2 SLC17A7 HPRT1 SLC6A4 MAP2 CHAT NEUROD2 SLC6A3 GFAP
Column: pone.0089232.s004.docx-0-GENE
Caption: (Invitrogen). Primers were designed from available human sequences using the primer analysis software Primer3 (**Table S2**)  Real-Time PCR primers. (DOCX)  Click here for additional data file

Genes (8): NANOG SOX2 ARSA GATA4 ENO2 POU5F1 SMN1 GFAP
Column: pone.0089232.s003.docx-0-PRIMARY_ANTIBODY
Caption: β3 tubulin, Microtubule Associate Protein2 (MAP2), and Basic Myelin Protein to evaluate multilineage differentiation (**Table S1**)  Primary and secondary antibodies utilized. RP = rabbit polyclonal; MM = mouse monoclonal. (DOCX)  Click here for additional data file

Paper: PMC3929656
